Paper: PMC10789325
Gene lists read by software from the paper's tables and supplementary files (Rummagene). Names were converted to human gene symbols, whatever the organism studied; row order is not kept.

Column: jnd-11-jnd230174-s002.docx-0-Gene
Genes (12): GDAP1, NEFL, SH3TC2, IGHMBP2, PMP2, PMP22, GJB1, EGR2, MPZ, MFN2, HK1, PRDM12
